Source: Rummagene, which extracts columns of genes from supplementary tables. Genes are given as human symbols even where the study used another organism, and not in the table's order.

Genes (54): AKT1, APC, ATOH1, AXIN2, BCL2, BMI1, BMP2, BMP4, BMPR1A, BMPR2, CDCA7, CDK6, CSNK1A1, CTNNB1, DKK1, DLL1, DLL4, DVL1, EGF, EPHB3, FZD1, GFI1, GRB2, GSK3B, HES1, HOPX, KRAS, LGR4, LGR5, LRIG1, LRP5, LRP6, MST1, NEUROG3, NOTCH1, PDGFA, PIK3CA, POU2F3, PSEN1, PSEN2, RBPJ, RNF43, SMAD4, SOX9, SPDEF, SPIB, SRC, TCF4, TERT, TGFA, WNT3, WNT5A, YAP1, ZNRF3
Column: pone.0253250.s001.xlsx-S1_Table-List_of_essential_intestinal_crypt_genes_curated_from_Nat_Rev_Gastroenterol_Hepatol_2019_16_19-34
Caption: functional genes, we curated from a recent review [10] a list of 55 genes (**S1 Table**)  List of essential intestinal crypt genes.Curated from: Nat Rev Gastroenterol. Hepatol. 2019;16:19–34.(XLSX)  Click here for additional data file

Genes (24): ACTBL2, ACVR1C, ARL14, C2CD4D, CPA6, CWH43, CXCL5, ELAVL2, HCAR2, HOXA11, IQCF6, LEFTY1, LRRC75A, MAP10, MSGN1, NTMT1, NUPR1, NXPE4, PDE6H, RNASE3, SPX, TM4SF1, TRIM61, ZC2HC1A
Column: pone.0253250.s002.xlsx-S2_Table-More_Conserved_in_colon_versus_SI
Caption: 3A. Genes with tissue specific conservation were relatively few between colon and SI crypts (**S2 Table**)  List of genes preferentially conserved in colon crypts, SI crypts and endometrial glands.More conserved is defined as gene PWD<0.5 in the conserved tissue and PWD>.1 in the other tissue. Red lettering identifies HOX and homeobox genes.(XLSX)  Click here for additional data file

Genes (19): C17orf78, DAW1, DSG3, EVA1A, GATA5, GLIPR1L1, HOXC9, KRT10, MR1, MTTP, NLRP6, OLFM4, OSR2, PF4, PPT2, SSUH2, TNFSF13B, ZNF354C, ZNF814
Column: pone.0253250.s002.xlsx-S2_Table-More_conserved_in_SI_than_colon

Genes (248): A2M, ABCA3, ABRACL, ACADL, ACSS3, ADAM18, ADCYAP1R1, ADGRF1, ADNP2, AGER, AICDA, AK1, ALDH3B2, AMOTL1, ANO1, AP5Z1, AQP3, ARHGAP35, ARL9, ASB6, ASTN1, ATP10A, AVIL, B4GALT3, B4GALT7, BORCS7, BRD3OS, BRD4, BRINP2, C14orf132, C17orf78, C20orf141, C2CD4B, C5AR2, C8orf74, CALCR, CARD6, CBY2, CCDC170, CCNA1, CDH2, CDRT4, CEP41, CEP85L, CFAP141, CFAP251, CHI3L1, CHI3L2, CHRNB3, CHST15, CIART, CILP, CLEC4E, CLIC1, CLIC3, CMYA5, CNPY4, COL18A1, COL21A1, COLGALT2, COX8C, CRIP3, CRP, CRYGD, CSF3R, CSN3, CST1, CST4, CST8, DAAM2, DEFB104A, DENND6B, DISP3, DLX5, DLX6, DNAAF9, DPPA2, EDNRB, EMC9, EML1, ENG, EPHB6, ERICH3, EVA1A, EVC, EVC2, FAM171A2, FAM228B, FAP, FASLG, FBXL7, FIGN, FKBP1B, FLRT2, FNDC11, FREM3, FREY1, FZD10, GARIN6, GATM, GBP5, GIMAP4, GLB1L, GNB4, GPR37L1, GUCY1B1, HCAR1, HGFAC, HID1, HMGB4, HOMER3, HOXB2, HOXB3, HOXB4, HOXB5, HPN, HSPB8, HTRA1, IDO1, IDO2, IFI16, IFI44L, IGSF5, IL2, ITIH5, KCNN1, KIF26B, KLHL14, KRT10, KRT34, KRT38, KRTAP19-8, KRTAP7-1, KTI12, LAMA1, LIFR, LIN7A, LONRF2, LPCAT2, MAP1B, MEIS1, MEPE, MICU3, MMP10, MMP2, MPDZ, MR1, MSX1, MT4, MTFR1L, MTTP, MTX1, MUC16, MUC21, MYOC, NALF1, NOSIP, NR2F1, NRG4, NXN, NXPE1, OLFM4, OPRK1, OR1J1, OR1J2, OR1N1, OR51F2, OR51L1, PACSIN1, PALMD, PAX8, PCDH10, PHF21B, PLAAT2, PLCB1, PLCG2, PLEKHG4B, PPT2, PREX2, PRF1, PROK1, PRRX1, PRXL2A, PSG2, PSG6, PSG8, PTPRM, PTX3, RAB34, RASGRF1, RBM24, RGS20, RGS7BP, RNF150, RNF224, RP1L1, RXRG, S1PR3, SALL1, SALL2, SCGB2A1, SELENOS, SERPINA5, SERPINC1, SERPINI2, SH2D6, SLC1A3, SLC27A6, SLC4A11, SLC9B2, SLFN11, SLFN12, SMIM43, SMR3A, SOX17, SPATS1, SSMEM1, ST3GAL1, TBATA, TCF7L1, TEX22, TFPI2, TGFB2, TICAM2, TMBIM1, TMEM125, TMEM247, TMEM88, TMIE, TNFRSF13C, TNFRSF19, TNFRSF25, TOMM70, TUBB8, TUNAR, UNC5B, VNN2, VPREB3, WASF3, WDR86, WTIP, ZC3H11D, ZNF354C, ZNF382, ZNF528, ZNF626, ZNF667, ZNF671
Column: pone.0253250.s002.xlsx-S2_Table-More_conserved_in_endometrium_than_colon

Genes (85): AADACL3, ANXA2R, C10orf120, C20orf202, C2CD4D, C2orf72, CCL15, CCL18, CCL4, CD14, CDX2, CEACAM5, CENPV, CHP2, CHRNA7, CNR1, COA6, COX7B2, CPXM2, DCBLD1, DIO3, DPF3, ELAVL2, FABP1, FAR2, FOXP2, GABRA2, GABRA4, GABRB2, GIPC2, GUCA2A, H1-1, HAND1, HNF4A, HOXA1, HOXA10, HOXA11, HOXA13, HOXA4, HOXA6, HOXA7, HOXA9, HSPA1A, KLK1, KLK2, KRTAP5-9, MGAM2, MRC1, MROH2B, MS4A12, MT1E, MYH8, NAGS, NKX6-2, NR5A2, NSMF, NTMT1, OR11L1, OR1S1, OR1S2, OR2A12, OR4F15, OR5M10, OR6C68, OR9A4, PCDH20, PGAP4, PNLIPRP1, POU3F3, PROX1, PTGDR, RDH5, RNASE3, SEMG2, SERPINB5, SLAMF1, SLC10A2, SP9, SPACA1, SPMIP10, TIMP4, TINAG, TMEM229A, VGLL2, ZNF233
Column: pone.0253250.s002.xlsx-S2_Table-More_conserve_in_colon_than_endometrium

Paper: PMC8439480
